Paper: PMC3744560
Source: Rummagene, which extracts columns of genes from supplementary tables. Genes are given as human symbols even where the study used another organism, and not in the table's order.

Column: pone.0071397.s002.doc-0-Genes_associated_with_lupus_involved_in_B_cell_activation
Caption: to the mean over the course of stimulation, is presented in Table S3 in **File S2**  Table S3, Differences in dynamic gene expression profiles between phenotypic groups. Genes marked with blue are overexpressed in normal control samples, marked with red are overexpressed in pathological samples, bold symbols are used for genes uniquely dynamical in one group and stabile or not expressed in another. The lines on the graph are representative of the two SLE patient (red) and two control (blue) cell lines initially examined. Each phenotypic group was split into a high responder (solid) or low responder (hatched) cell line based on response to BCR stimulation.(DOC)  Click here for additional data file
Genes (46): ALDOC BNIP3 BNIP3L CCR7 CDC25C CHUK CSRP2 DUSP2 EGR2 FOSB GCHFR GEM GYS1 HILPDA HMGCL HMGCR ICAM1 IL10 ING2 ITGB3BP LDLR LGMN LPAR6 MT1H MT1X MT2A MXI1 MYB MYBL2 MYO5A NAB1 NFKB2 NFKBIA PDK1 PGF RAB29 RAB38 RASSF1 RIDA SIAH2 TCIRG1 TNF TP53 TXNIP TXNRD1 ZNF331
